Paper: PMC4806223 (part 1 of 2)
Gene lists read by software from the paper's tables and supplementary files (Rummagene). Names were converted to human gene symbols, whatever the organism studied; row order is not kept.

Column: mmc2.xlsx-Upregulated_genes_D3-Unnamed_2
Caption: expressed between these two cell lines were identified (all affected genes are listed in **Table S1**)  Table S1. Up- and Down-Regulated Genes in CSB-KD SH-SY5Y Cells Ectopically Expressing SYT9, Related to Figure 2
Genes (1846): AAAS, AAMP, AARS1, AARS2, AATF, ABCA10, ABCB1, ABCC10, ABCD4, ABCE1, ABCF2, ABL1, ABT1, ACAD10, ACAD8, ACBD3, ACOX1, ACOX3, ACSL4, ACTB, ACTG2, ACTR2, ADAM21, ADAM22, ADAMTS2, ADAMTS6, ADAMTS9, ADGRL2, ADIPOR1, ADM2, ADRA2A, ADRM1, AEBP1, AFF4, AGK, AGPAT1, AGPAT3, AHCY, AJUBA, AK2, AKAP12, AKAP7, AKR1B1, AKR7A3, AKT1S1, ALDH5A1, ALDOA, ALG1, ALKBH4, ALPK3, AMMECR1, AMOT, AMOTL2, ANKRD39, ANLN, ANO9, ANP32A, ANP32D, ANP32E, ANTXR2, ANXA11, AP3D1, AP3S2, APBB2, APEX1, APEX2, APTX, AQR, ARF1, ARHGAP11A, ARHGAP24, ARHGAP26, ARHGAP31, ARHGAP42, ARHGAP9, ARHGEF12, ARHGEF2, ARHGEF39, ARID1A, ARID4A, ARMCX6, ARNT, ARPC3, ARPP19, ARPP21, ASF1B, ASGR1, ASPM, ATAD2, ATF4, ATF6, ATF6B, ATF7IP2, ATOSA, ATOSB, ATP11B, ATP11C, ATP13A1, ATP13A3, ATP5MC2, ATP5MG, ATP6AP1, ATP6V0A2, ATP6V1C1, ATP6V1C2, ATP6V1D, ATRN, ATXN10, ATXN2, ATXN2L, ATXN3, ATXN7, AUH, AUNIP, AURKA, AURKB, AZI2, B3GALT6, BAG1, BAG3, BAGE5, BAIAP2, BAK1, BANP, BAZ1B, BAZ2B, BBS4, BBS5, BCAR1, BCAS3, BCAT1, BCL11A, BCL2L12, BCL9, BCORL1, BDP1, BECN1, BEST1, BHLHE41, BICRAL, BIN1, BIRC3, BIRC5, BKGD, BLM, BMPR1B, BMPR2, BPTF, BRCA1, BRCA2, BRD4, BRI3, BRIP1, BSCL2, BTF3, BTF3L4, BTG1, BTN2A2, BTN3A2, BUB1, BUB1B, BZW1, BZW2, C10orf88, C11orf24, C11orf58, C14orf132, C1GALT1C1, C1QBP, C1orf198, C20orf96, C8orf33, CACUL1, CAD, CALCA, CALM3, CAMTA2, CANX, CAPRIN1, CARD9, CARTPT, CASC3, CASP2, CASP8AP2, CBL, CBS, CBX1, CCDC136, CCDC15, CCDC18, CCDC40, CCDC47, CCDC6, CCDC73, CCDC86, CCDC88A, CCDC90B, CCDC92, CCDC93, CCDC97, CCN1, CCNA2, CCNB1, CCNB2, CCNC, CCND1, CCND2, CCNE2, CCPG1, CCT3, CCT4, CCT5, CCT7, CD200, CD47, CD63, CDC14A, CDC14B, CDC20, CDC25A, CDC25C, CDC45, CDC6, CDCA2, CDCA4, CDCA5, CDCA8, CDH11, CDK11A, CDK14, CDK16, CDK2AP1, CDK5RAP2, CDK6, CDK9, CDKN1A, CDKN2C, CDKN3, CDV3, CDYL, CEBPD, CEBPG, CEBPZ, CELF4, CENPA, CENPE, CENPF, CENPH, CENPI, CENPK, CENPM, CENPN, CENPU, CENPV, CEP41, CEP43, CEP55, CERS2, CERS5, CES2, CFAP418, CFDP1, CFL2, CHAC1, CHAF1A, CHCHD3, CHD6, CHD8, CHGA, CHM, CHRAC1, CHRM3, CHRNB1, CHRNB4, CIAO2A, CIAO2B, CIP2A, CIPC, CIT, CIZ1, CKAP2, CKAP2L, CKAP5, CLASP1, CLDN10, CLIC1, CLK3, CLMP, CLN3, CLPTM1L, CLSPN, CLTC, CMTM3, CNNM3, CNOT4, CNOT7, CNP, CNPY2, CNPY3, CNST, CNTF, CNTNAP1, CNTNAP5, COA3, COASY, COL3A1, COLEC12, COMMD1, COPS5, COPS7A, COPS7B, COQ7, CORIN, CORO1C, COTL1, COX7C, CPAP, CPNE9, CPT1C, CRABP1, CRACD, CREB3L2, CREB5, CREBBP, CREBZF, CRISPLD2, CRTAP, CRY1, CRYBB2, CS, CSAG1, CSE1L, CSGALNACT2, CSNK1D, CSNK1E, CSNK1G1, CSNK2A1, CSRNP2, CSRNP3, CST5, CSTF2, CSTF2T, CSTF3, CTCF, CTDSPL2, CTNNBL1, CTNND1, CTSA, CTSB, CTSF, CTSV, CTSZ, CUL5, CUTA, CUX1, CUX2, CXCL12, CYB561, CYB5A, CYB5B, CYFIP2, DALRD3, DAXX, DBH, DBI, DBN1, DBNDD2, DBNL, DCAF11, DCAF7, DCBLD2, DCP1A, DCP1B, DCPS, DDA1, DDIT3, DDIT4, DDOST, DDX11, DDX18, DDX19B, DDX39A, DDX3Y, DDX56, DEGS1, DEK, DELE1, DENND2C, DEPDC1, DEPDC1B, DERL2, DESI2, DFFB, DGUOK, DHDDS, DHX16, DHX33, DHX57, DHX9, DIAPH3, DIS3, DISP1, DLG1, DLG2, DLGAP5, DLST, DNA2, DNAH17, DNAJA3, DNAJB1, DNAJB5, DNAJC10, DNAJC11, DNAJC12, DNAJC13, DNAJC25, DNAJC7, DNM1L, DNM2, DNMBP, DNMT1, DNPH1, DOCK5, DOCK7, DOLK, DPAGT1, DPH1, DPM2, DPP3, DPY19L3, DR1, DSTYK, DTL, DTX2, DUOX1, DUSP16, DUSP3, DUSP5, DUSP6, DXO, DYNC2H1, DYNC2I2, DYNLL1, DYNLRB1, DZIP1, DZIP1L, E2F1, E2F2, E2F6, E2F8, EAF1, EBNA1BP2, ECEL1, ECT2, EDARADD, EDC4, EDF1, EEF1A1, EEF2KMT, EEFSEC, EFCAB11, EFNA4, EFNB2, EGFR, EGR1, EID3, EIF2B2, EIF2B3, EIF2S1, EIF2S2, EIF2S3, EIF3C, EIF3E, EIF3K, EIF4E, EIF4EBP1, EIF4EBP3, EIF4ENIF1, EIF4G3, EIF5, EIF5A, EIF5B, EIF6, EIPR1, ELK1, ELMO1, ELP3, EMC1, EMC6, EME1, EML4, ENAH, ENO1, ENSA, EOLA1, EPM2AIP1, ERAL1, ERC1, ERCC3, ERCC5, ERGIC3, ERLIN1, ERLIN2, ESCO2, ESD, ESPL1, ESRRA, ETF1, ETS2, EVI5, EWSR1, EXO1, EXOC6B, EXOSC1, EXOSC8, EXOSC9, EYA3, EZH2, F2R, F3, FADS1, FAF1, FAHD2A, FAM111B, FAM114A2, FAM120A, FAM13B, FAM20B, FAM222B, FAM50A, FAM53C, FAM76A, FAM86B1, FAM91A1, FANCD2, FANCD2OS, FANCI, FASTKD4, FBH1, FBL, FBLIM1, FBXL17, FBXL5, FBXO28, FBXO5, FBXW10, FBXW10B, FEN1, FGF11, FGF14, FGFR1, FIGNL1, FIRRM, FKBP1A, FKBP5, FLAD1, FLNA, FLNB, FLOT2, FLRT3, FMNL3, FNDC3A, FNDC3B, FOS, FOSB, FOXM1, FOXO3, FOXP4, FOXRED1, FREM1, FRMD5, FTH1, FTL, FTO, FTSJ3, FUS, FUT8, FYCO1, G3BP2, G6PC3, GABRP, GAL, GALNT10, GALNT13, GALNT2, GALNT6, GALNT7, GAPDH, GAS2L3, GATA2, GATAD2A, GBA1, GBP1, GBP4, GDF10, GEM, GEMIN7, GFM2, GGCX, GGH, GGPS1, GINS2, GINS4, GLCCI1, GLE1, GLRX3, GLYR1, GMIP, GMPR2, GNG5, GNL1, GNPNAT1, GNPTAB, GOLGA4, GOLIM4, GON4L, GOSR1, GPATCH4, GPATCH8, GPBP1, GPN1, GPN2, GPR108, GPR137, GPR162, GPS1, GPS2, GPX1, GPX3, GRB2, GRSF1, GSE1, GSK3B, GSTK1, GSTM1, GSTM4, GSTP1, GSTZ1, GTF2F1, GTF2I, GTPBP1, GTSE1, GULP1, GZF1, H2AX, H2AZ1, H2AZ2, H2BC17, H2BC3, HACD1, HAND2, HASPIN, HAUS8, HDAC1, HDLBP, HERPUD1, HILPDA, HINT1, HIPK3, HIRIP3, HK2, HLA-A, HLA-B, HLA-C, HM13, HMCES, HMG20B, HMGB2, HMGN2, HMMR, HMOX1, HNRNPA0, HNRNPD, HNRNPDL, HNRNPF, HNRNPLL, HNRNPM, HNRNPU, HNRNPUL1, HOXC6, HOXC9, HP1BP3, HPCAL4, HROB, HS6ST2, HSD17B8, HSP90AA1, HSPA4, HSPA5, HSPA9, HSPB1, HYOU1, IARS1, ICAM1, ID4, IDH2, IDH3A, IER3, IFI35, IFITM3, IFT57, IFT74, IFT80, IFT81, IGDCC3, IGF2, IGF2BP3, IGSF11, IL11, IL27RA, IL32, ILF2, ILF3, ILKAP, ILRUN, IMMT, INCENP, ING3, ING5, INHBA, INPPL1, INSIG1, INTS11, INTS14, INTS4, IPO5, IQGAP3, IREB2, IRF2BP2, ISL2, ITGA9, ITGB3BP, ITPRID2, JAK1, JCAD, JKAMP, JOSD1, JTB, JUN, KANSL1, KCND1, KCNH6, KCNIP4, KCNJ14, KCTD13, KCTD15, KCTD2, KCTD3, KDM2A, KDM3A, KHDC4, KHK, KIAA1549, KIF11, KIF14, KIF18A, KIF20A, KIF20B, KIF22, KIF23, KIF2C, KIF4A, KIF5C, KIF7, KIFC1, KLF10, KLF5, KLF7, KLHDC3, KLHL12, KLHL42, KLHL5, KMT2E, KNL1, KNTC1, KPNA2, KPNA6, KPNB1, KPTN, KRTAP5-8, KRTCAP2, KTN1, LAMTOR2, LARP4, LARS2, LCORL, LDLR, LENG8, LGALS3BP, LGR5, LIMA1, LIMD2, LIN28B, LIN7A, LMAN2L, LMBRD2, LMNB1, LPP, LRIF1, LRP2BP, LRRC1, LRRC37B, LRRC42, LRRC8A, LRRFIP1, LRRTM4, LSM12, LSM14A, LSS, LTAP1, LTV1, LUC7L2, LYPLA1, LZIC, LZTFL1, MAB21L1, MAB21L2, MACROH2A1, MAD2L1, MAEA, MAGEA1, MAGEA2, MAGEA8, MAGEA9, MAGED4, MAGI1, MANEA, MANF, MAP2, MAP3K13, MAP4, MAPK1, MAPK1IP1L, MAPK6, MAPKAP1, MAPKAPK2, MAPKAPK5, MAPRE3, MARCKS, MARCKSL1, MARK1, MAST2, MAX, MB21D2, MBD5, MCC, MCM10, MCM2, MCM6, MCM7, MCMBP, MCPH1, MDM2, ME1, MECR, MED1, MED13, MED15, MED17, MED19, MED21, MED27, MED29, MED31, MEF2A, MEIS2, MELK, MEN1, METTL18, METTL2B, MFAP3L, MFAP4, MGAT4B, MIB1, MID1, MKI67, MKKS, MLLT1, MLLT10, MLLT6, MMP2, MMS19, MMUT, MOB1B, MOB3B, MOB4, MOCS3, MOGS, MON1B, MORC2, MOSPD1, MOV10, MPDU1, MPDZ, MPI, MPPED2, MPV17, MPV17L2, MRAP, MRAP2, MRGBP, MRM2, MRPL11, MRPL14, MRPL2, MRPL24, MRPL3, MRPL34, MRPL37, MRPL38, MRPL4, MRPL40, MRPL42, MRPL44, MRPL48, MRPS18B, MRPS27, MRPS35, MRPS6, MRPS9, MSI2, MSL2, MSTO1, MTAP, MTBP, MTCL1, MTF2, MTFR2, MTHFD2, MTHFSD, MTMR14, MTNR1A, MTX1, MUC1, MUL1, MXRA8, MYBL2, MYC, MYEF2, MYH10, MYL6, MYO1B, MYRIP, NAV2, NBPF1, NBPF10, NBPF15, NBPF8, NBR1, NCAPD3, NCAPG2, NCAPH, NCOA1, NCOA6, NCSTN, NDC1, NDC80, NDFIP1, NDRG3, NDUFA11, NDUFB4, NDUFS7, NEBL, NECTIN3, NEIL2, NEIL3, NEK2, NEK5, NELFA, NELFE, NELL2, NET1, NETO2, NEUROG2, NEUROG3, NF2, NFAT5, NFATC3, NFE2L1, NFE2L3, NFIB, NFKB1, NFKB2, NFRKB, NFS1, NFYC, NGDN, NGRN, NHERF1, NHLRC2, NIBAN1, NID1, NIPA1, NIPA2, NIPBL, NLGN2, NLGN3, NLN, NME7, NMT1, NMT2, NOL9, NOMO3, NONO, NOP10, NOTCH3, NPC1L1, NPDC1, NPEPPS, NPLOC4, NPM1, NPPA, NPPC, NPR2, NPRL2, NPY, NR1D1, NR4A1, NR4A3, NRIP1, NRP2, NSD2, NSD3, NSMCE2, NSRP1, NUDT21, NUDT4, NUF2, NUMA1, NUMB, NUP153, NUP214, NUP54, NUP58, NUP88, NUS1, NUSAP1, OCIAD2, OCRL, ODAM, ODF2, OGFOD1, OGT, OIP5, OPTN, ORC1, ORC4, OSBP, OSBPL8, OSCP1, OSTC, OTUB2, OXA1L, P2RY6, P3H1, P3H3, PA2G4, PABPC1, PABPC3, PACS1, PAIP1, PAIP2, PAK1, PAK4, PANX1, PAPPA2, PARK7, PARP6, PATZ1, PBK, PCBP1, PCBP2, PCDHB3, PCDHB4, PCDHB5, PCED1A, PCLAF, PCMTD2, PCOLCE, PCSK7, PCTP, PCYOX1, PDAP1, PDCD6IP, PDE3B, PDGFRA, PDIA4, PDP2, PDS5A, PEBP1, PEG10, PER2, PES1, PEX11B, PEX19, PFKFB3, PGAP1, PGLS, PHACTR4, PHAX, PHB1, PHC1, PHF1, PHF13, PHF19, PHF20, PHF23, PHF6, PHLDB2, PHOX2A, PI15, PI4KB, PIBF1, PICALM, PIGK, PIGL, PIGT, PIK3R2, PIM2, PIMREG, PIP5K1A, PKM, PKN1, PLA2G4C, PLAC8, PLAT, PLEKHA5, PLEKHA8, PLGLB2, PLIN3, PLK1, PLK2, PLK4, PLN, PLPP4, PLTP, PLXNA1, PMEPA1, PMF1, PML, PNKD, PNMA2, PNMA6A, POLA1, POLD4, POLE2, POLG, POLQ, POLR1B, POLR1F, POLR2A, POM121, POP1, POTEE, PPA1, PPA2, PPARA, PPAT, PPHLN1, PPIB, PPIG, PPIL2, PPM1M, PPP1R10, PPP1R12B, PPP1R14B, PPP1R15A, PPP1R18, PPP1R7, PPP2CA, PPP2R3C, PPP2R5C, PPP2R5D, PPP3CB, PPP6R3, PRC1, PRCC, PRCP, PRDM15, PRDM2, PRDM4, PRDX1, PRDX2, PREB, PRELID1, PRIM1, PRKACB, PRKAR2A, PRKRIP1, PROM2, PROSER1, PROZ, PRPF4, PRPF40A, PRPS1L1, PRR11, PRR13, PRR4, PRSS1, PRSS12, PRSS2, PSAT1, PSEN1, PSENEN, PSIP1, PSMA1, PSMA3, PSMB2, PSMD12, PSMD6, PSME1, PSME3IP1, PSMF1, PSRC1, PTBP1, PTMA, PTMS, PTOV1, PTP4A1, PTP4A2, PTPN11, PTTG1, PTTG2, PUF60, PUM2, PXN, PYCR1, QRICH1, QSER1, RAB11FIP1, RAB15, RAB21, RAB2B, RAB3GAP2, RAB5A, RAB5IF, RABEP1, RABGAP1L, RABL2A, RABL6, RAC1, RACGAP1, RACK1, RAD1, RAD51, RAD51AP1, RAD54L, RAF1, RAI14, RALBP1, RAN, RANBP3, RBBP5, RBFOX2, RBM10, RBM14, RBM22, RBM23, RBM26, RBM3, RBM39, RBM4, RBM7, RBM8A, RBMS1, RBMS3, RBMXL1, RBPMS, RC3H1, RCC1, RCC1L, RCC2, RCL1, RCN2, REEP3, RELA, REP15, REPS2, RER1, REV3L, RFC1, RFC2, RFC3, RFC4, RFLNB, RFNG, RFWD3, RFX3, RFX5, RFX7, RFXAP, RGPD4, RGS2, RGS5, RHOB, RHOF, RHOQ, RIC1, RIF1, RIMBP2, RIMS3, RIOK3, RIPK1, RMP64, RNASEH2A, RNF122, RNF13, RNF150, RNF185, RNF40, RNMT, ROCK2, RPA4, RPAP1, RPAP2, RPL10L, RPL18, RPL22, RPL23, RPL23A, RPL26, RPL26L1, RPL31, RPL34, RPL35, RPL39, RPL7A, RPL7L1, RPLP0, RPLP1, RPN1, RPN2, RPP25, RPRD2, RPS10, RPS15, RPS15A, RPS19, RPS27, RPS3, RPS6KA3, RPS8, RPSA, RPUSD3, RRBP1, RREB1, RRM2, RRP9, RSL24D1, RTKN2, RTL1, RTL6, RUFY1, RUMY1, RUVBL2, RWDD4, S1PR3, SACK1D, SAE1, SALL2, SANBR, SAP30BP, SAPCD2, SART3, SCAF11, SCAF4, SCAMP3, SCD5, SCFD1, SCLY, SCMH1, SCYL2, SDE2, SDK1, SEC13, SEC22B, SEC61B, SEC62, SECISBP2, SEH1L, SELENOK, SEMA4C, SEMA4D, SEMA4G, SERF1B, SERP1, SERPINA3, SERPINA5, SERPINB8, SERPINF1, SERPINH1, SETD5, SETD7, SF1, SF3B1, SF3B4, SFXN2, SGO1, SGO2, SGPL1, SGTB, SH2B3, SH3BGRL3, SHC1, SHCBP1, SHISA4, SHLD2, SHMT2, SHOX2, SIKE1, SIPA1, SIPA1L2, SKA1, SKA2, SKA3, SKP2, SLAIN2, SLC10A4, SLC12A4, SLC16A6, SLC18A2, SLC1A4, SLC1A5, SLC20A1, SLC22A5, SLC25A51, SLC25A52, SLC30A9, SLC35B2, SLC35B3, SLC35D3, SLC35F1, SLC35F6, SLC36A4, SLC38A1, SLC38A2, SLC39A4, SLC3A2, SLC4A5, SLC50A1, SLC5A6, SLC61A1, SLC7A1, SLC7A11, SLC7A5, SLC9D1, SLCO4A1, SLX1B, SMAD2, SMAD5, SMARCC2, SMARCD1, SMARCE1, SMC6, SMCHD1, SMG5, SMG7, SMURF1, SNAPC2, SNCAIP, SNRNP35, SNRNP48, SNRPB, SNUPN, SNURF, SNX15, SNX2, SNX6, SNX9, SON, SORCS1, SORD, SORL1, SOX30, SOX9, SP2, SPA17, SPAG5, SPATA2, SPC24, SPG7, SPIN1, SPIRE1, SPOCK1, SPOP, SPRING1, SPRYD7, SPSB4, SPTBN1, SQLE, SQSTM1, SREK1, SREK1IP1, SRP14, SRPK1, SRR, SRRM2, SRSF1, SRSF10, SRSF2, SRSF3, SRSF4, SRSF7, SRSF9, SS18, SSH3, SSPN, SSR3, SSRP1, SSTR2, ST13, ST6GALNAC5, STAG2, STAMBPL1, STARD13, STARD4, STAT3, STAU1, STAU2, STIL, STIP1, STK10, STK17A, STK40, STMN1, STOX2, STRADA, STRIP1, STS, STX12, STX6, STXBP5L, STYXL1, SUCO, SUDS3, SULT1A2, SULT1A3, SULT1A4, SUMF2, SUMO1, SUPT20H, SUPT5H, SUPT6H, SURF4, SUV39H2, SYAP1, SYDE1, SYMPK, SYNJ2, SYNJ2BP, SYNPO2, SYT14, SYT4, SYT9, SYTL5, TACC3, TAF10, TAF11, TAF2, TAF9, TAF9B, TANC2, TAOK1, TARBP2, TARS1, TAS2R5, TASOR2, TAX1BP1, TBC1D20, TBC1D22B, TBC1D3, TBC1D3B, TBCD, TBL1XR1, TBPL1, TCF19, TCF25, TCF3, TCF4, TCF7, TCF7L1, TCHP, TCOF1, TCP1, TERF1, TERF2, TERF2IP, TES, TET1, TF, TFDP3, TFE3, TFG, TFIP11, TFRC, TGM2, THAP1, THAP4, THAP5, THOC3, THOC7, THSD4, THYN1, TIMM10B, TIMM44, TIMM8A, TIMP2, TIMP3, TINF2, TJP1, TK1, TLE3, TLE5, TLK1, TLK2, TLN1, TM7SF2, TM9SF2, TMCO1, TMED5, TMEM184C, TMEM217, TMEM230, TMEM41A, TMEM62, TMEM65, TMX2, TMX4, TNFAIP3, TNFRSF19, TNFRSF9, TNIP1, TNRC6A, TNS3, TOP2A, TOP3A, TOR1AIP2, TP53, TPBG, TPGS2, TPM1, TPM4, TPT1, TPX2, TRA2A, TRA2B, TRAFD1, TRAPPC1, TRAPPC2, TRDMT1, TREX2, TRIB2, TRIM16, TRIM24, TRIM41, TRIO, TRIP10, TRIP11, TRMT5, TROAP, TRPM7, TRPT1, TRRAP, TSEN34, TSPAN12, TSPAN18, TSPAN6, TSPAN7, TTC17, TTC24, TTC3, TTC7A, TTI2, TTK, TTLL12, TUBA1B, TUBA1C, TUBA8, TUBB, TUBB2B, TUBB4B, TUBB8, TULP3, TWF1, TWF2, TXLNG, TXNDC9, U2SURP, UBA52, UBAP1, UBAP2, UBAP2L, UBC, UBD, UBE2B, UBE2C, UBE2D1, UBE2D3, UBE2G1, UBE2K, UBE2O, UBE3A, UBE3B, UBL4A, UBN1, UBR4, UBR7, UEVLD, UFC1, UGP2, UHRF1, ULK3, UNC50, USP11, USP24, USP28, USP32, USP34, USP37, USP39, USP9X, UTP18, UTP3, UTP6, VAC14, VAMP4, VANGL2, VAPA, VCF1, VCP, VCPIP1, VEGFA, VEZT, VGF, VHLL, VPS11, VPS16, VPS18, VPS26A, VPS39, VPS45, VRK1, VTA1, VTI1B, WARS1, WASHC2C, WASL, WBP4, WDHD1, WDR25, WDR26, WDR33, WDR54, WDR62, WDR73, WDR74, WDR76, WDR81, WDR82, WDTC1, WIPF2, WIPI2, WSB2, WWC2, XBP1, XRCC5, XRCC6, XRRA1, XXYLT1, YAP1, YARS1, YBX1, YES1, YIPF5, YLPM1, YWHAB, YWHAZ, YY1AP1, YY2, ZBTB21, ZBTB4, ZC3HAV1, ZCCHC14, ZDHHC16, ZDHHC6, ZFAND6, ZFAT, ZFP69B, ZFP82, ZFX, ZMAT3, ZMIZ1, ZMYM1, ZMYM4, ZNF143, ZNF148, ZNF184, ZNF207, ZNF225, ZNF232, ZNF260, ZNF263, ZNF273, ZNF280D, ZNF285, ZNF3, ZNF333, ZNF354C, ZNF367, ZNF384, ZNF407, ZNF410, ZNF426, ZNF43, ZNF461, ZNF513, ZNF516, ZNF525, ZNF532, ZNF549, ZNF552, ZNF567, ZNF578, ZNF580, ZNF587, ZNF607, ZNF608, ZNF610, ZNF619, ZNF627, ZNF644, ZNF652, ZNF655, ZNF695, ZNF706, ZNF714, ZNF804A, ZNG1A, ZNG1E, ZRANB3, ZSCAN29, ZSWIM8, ZW10, ZWILCH, ZWINT, ZYX

Column: mmc2.xlsx-Downregulated_genes_D3-Unnamed_2
Genes (1200): ABCA12, ABCA5, ABCC9, ABCF2, ABCG1, ABCG2, ABHD16A, ABHD17B, ABHD5, ABI3BP, ABLIM2, ABLIM3, ACACB, ACADL, ACADM, ACBD6, ACER2, ACER3, ACHE, ACP2, ACR, ACRBP, ACSL1, ACSL6, ACTR1B, ACTR3B, ACVR1B, ACVR2A, ADA, ADAM17, ADAM22, ADAMTS5, ADAP2, ADCK2, ADCY1, ADCY5, ADCY7, ADGRB1, ADGRG1, ADORA1, ADRB2, AFAP1L2, AGAP1, AGER, AGFG2, AGMAT, AGO1, AGO3, AGPAT4, AHNAK2, AHSG, AIF1L, AIFM3, AKAP1, AKNAD1, ALDH1B1, ALDH1L1, ALDH1L2, ALDH3B1, ALS2CL, AMIGO1, ANK1, ANKDD1A, ANKEF1, ANKH, ANKMY1, ANKRD23, ANKRD24, ANKRD27, ANKRD46, ANKRD6, ANKRD7, AP1S2, AP3M2, APH1B, APOBEC3F, APOD, APOL4, AQP11, ARHGAP12, ARHGAP45, ARHGDIG, ARHGEF10, ARHGEF19, ARHGEF26, ARHGEF28, ARHGEF9, ARID3A, ARID4A, ARK2C, ARL4D, ARMC12, ARNT, ARRDC4, ARSB, ARSD, ART3, ART5, ASAP3, ASMTL, ASPHD1, ASPHD2, ASRGL1, ASTN1, ASTN2, ASXL3, ATAT1, ATF7IP, ATG13, ATG4A, ATG9B, ATOH7, ATP2A3, ATP5MJ, ATP5PF, ATP6V1E2, ATP6V1G2, ATP7B, ATP8A2, ATP9A, ATPAF1, ATPAF2, ATXN7L1, AURKC, AVL9, AXIN2, AZU1, B3GALT4, B3GNT4, B4GALNT3, B4GALT3, B9D1, BAIAP2L1, BAIAP2L2, BAIAP3, BATF3, BBLN, BBS2, BCAM, BCL2L11, BCL2L2, BCO2, BDH1, BEX5, BID, BMAL1, BMF, BMP1, BOC, BRAF, BRMS1L, BRWD1, BTBD10, BTBD6, BTD, BTN3A1, C10orf95, C15orf40, C1QTNF4, C1QTNF5, C1R, C1RL, C1orf115, C2, C2CD2, C2CD5, C5AR1, C8orf58, CA11, CA12, CABP1, CADM1, CADM2, CALML5, CAMK1D, CAMK2N1, CAMKK1, CAMKK2, CAMSAP3, CARD19, CARMIL3, CASD1, CASK, CASP9, CASZ1, CATSPER2, CAV3, CAVIN2, CBR3, CBR4, CCDC12, CCDC125, CCDC27, CCDC28B, CCDC74A, CCDC8, CCNA1, CCND3, CCNJ, CCNQ, CD247, CD274, CD72, CD79A, CD82, CD9, CD99L2, CDC42SE1, CDH23, CDH3, CDH8, CDKN2B, CDKN2D, CDNF, CDON, CEACAM1, CEBPA, CELF1, CELSR1, CEP170B, CEP78, CFAP92, CHCHD7, CHIC1, CHPT1, CHRD, CHRNA2, CHST11, CHST15, CHST8, CIAPIN1, CIART, CIB4, CIBAR2, CILK1, CIMAP3, CISH, CKMT1A, CKMT1B, CLCC1, CLCN4, CLDN4, CLDN7, CLEC3B, CLTCL1, CLUL1, CMKLR2, CMTM1, CMTM4, CMTM7, CMTM8, CNKSR1, CNOT6, CNR1, CNTN4, COL11A2, COL1A1, COL23A1, COL9A2, COL9A3, COMMD2, COMMD7, COMT, COMTD1, COQ4, COX11, COX4I1, CPS1, CREB3L4, CRELD2, CRIP1, CRMP1, CROT, CRY2, CRYAB, CRYGN, CRYL1, CSAD, CSDC2, CSNK2A2, CTNNA2, CTNNBIP1, CTSH, CXCL16, CYB5D2, CYBRD1, CYP1A1, CYP1B1, CYP21A2, CYP46A1, CYRIA, CYSLTR2, DAB2IP, DAND5, DBNDD2, DCAF4, DCST2, DCT, DCX, DDC, DDR1, DDX54, DEF6, DEFB109B, DENND11, DENND2A, DENND3, DEPDC5, DESI1, DGCR2, DGKE, DGLUCY, DHDH, DHRS2, DIP2C, DIXDC1, DKKL1, DLX6, DMAC2L, DMD, DMTN, DNAAF2, DNAH17, DNAI3, DNAJC28, DNAJC3, DNAJC6, DOCK10, DOK1, DOLPP1, DRAM2, DRAXIN, DRC4, DSG2, DTNB, DUSP26, DYRK3, E2F5, EBF1, ECHDC3, EDA, EDN2, EEF2K, EFHC1, EHHADH, ELAPOR1, ELAVL3, ELL2, EMB, EMID1, EMILIN3, EMP2, EMP3, ENG, EPB41L4A, EPCAM, EPG5, EPHA6, EPN3, EPS8L1, ERAP1, ERBB2, ERBB3, ERC2, ERMP1, ERN1, ERO1A, ERO1B, ETNK1, EVC, EXPH5, EYA2, F12, FAAH, FAIM2, FAM135A, FAM13A, FAM162A, FAM167B, FAM20C, FAM78A, FANK1, FAR1, FAXC, FBLN2, FBXO2, FBXO21, FBXO31, FCMR, FEM1B, FGF1, FGF5, FGFRL1, FGL1, FHIP2A, FKBP14, FLI1, FRAT1, FRAT2, FRK, FRY, FRZB, FSAF1, FUT2, FXN, FZD4, GAD1, GAL3ST3, GALK2, GALNT12, GALNT7, GALR1, GAN, GAP43, GARNL3, GATM, GCHFR, GCK, GDF5, GDPD3, GDPD5, GFOD1, GFOD2, GFPT2, GFRA1, GFRA2, GID8, GIT2, GLDC, GLIPR2, GLS2, GMCL1, GMDS, GNA11, GNAT1, GNAZ, GNB3, GNB5, GNG3, GOLGA7B, GOLGA8F, GOLM2, GP1BB, GPC4, GPC6, GPD1L, GPER1, GPR39, GPR83, GPSM3, GRIA3, GRID1, GRM7, GRM8, GSDMB, GSTM3, GSTO2, GTPBP3, GTSF1L, GUCY1A2, H2AC13, H2AC17, H2AC25, H2AC7, H2AC8, H2BC21, H3-4, H3C10, H3C12, H3C14, H3C4, H3C6, H3C7, H3C8, H4C14, H4C15, H4C8, H4C9, HABP4, HAUS4, HCRTR1, HDAC6, HDAC9, HDDC2, HECA, HEXIM2, HIBCH, HIF1AN, HINT3, HIP1R, HMCN1, HMGCLL1, HNRNPLL, HOMER2, HOOK1, HOXA3, HOXA6, HOXC5, HPX, HRAS, HS2ST1, HSPA4L, HSPB7, HYAL3, HYDIN, ICA1, ICAM2, ICAM5, IFI27L1, IFNLR1, IFT122, IFT56, IFT88, IGDCC4, IGSF8, IKZF3, IKZF4, IL16, IL3RA, IL4R, IMMP1L, IMMP2L, ING1, INKA2, INPP5D, INSL3, INSR, INTS12, INTU, IRAG1, IRF5, IRF6, IRX5, ISLR, ISLR2, ITGA2B, ITGA3, ITGB7, ITGB8, ITIH5, ITPKA, ITPRIPL1, JAK3, JAKMIP3, KANK3, KATNAL1, KATNAL2, KBTBD7, KCNA7, KCNB1, KCNC4, KCNIP2, KCNJ10, KCNJ11, KCNK6, KCNN1, KCNN4, KCNS3, KHNYN, KIAA1217, KIF21B, KIF5A, KITLG, KLF9, KLHDC4, KLHDC9, KLHL15, KLHL21, KLHL7, KNDC1, KRR1, LAG3, LAMA1, LAMB3, LARGE2, LARP1B, LAS1L, LCMT1, LCOR, LDOC1, LGI3, LIAS, LIMD2, LIPT1, LLGL2, LMBR1L, LMCD1, LMLN, LMO1, LMO4, LMTK1, LPCAT1, LRATD1, LRFN1, LRFN4, LRP8, LRPAP1, LRRC1, LRRC23, LRRC28, LRRC3, LRRC39, LRRC73, LRRC75A, LRRC8B, LRRN4, LTAP1, LTBP1, LYNX1, LYPD1, LYPD3, MAN1C1, MAP2K6, MAP3K20, MAP3K9, MAP6, MAP6D1, MAPT, MARCKS, MAS1, MATN2, MBOAT1, MBOAT4, MCAM, MCF2L, MCF2L2, MEAF6, MED10, MED12L, MEF2B, MEGF6, MEGF9, METRN, METTL27, MGARP, MGMT, MGST3, MIEF2, MINDY1, MLLT3, MLXIP, MME, MMEL1, MMP24, MMP28, MNMIP1, MORN3, MPC1, MPP3, MPPE1, MREG, MRPL55, MRPS30, MSX2, MT2A, MTARC1, MTHFD1L, MTMR10, MTMR11, MTMR12, MTRES1, MTURN, MUC4, MUTYH, MVB12B, MYH3, MYH7B, MYLIP, MYO15A, MYO1D, MYO5A, MYOM1, MYOZ3, N4BP2L1, NAGS, NALCN, NALF2, NAP1L3, NAPB, NBEAL2, NDRG1, NDRG2, NDUFAF6, NDUFC1, NDUFV3, NEBL, NECTIN4, NEDD4L, NEIL1, NEU4, NFATC2, NFU1, NGFR, NHERF2, NIPAL4, NKAIN1, NKD1, NLRP1, NLRX1, NMNAT2, NNT, NOL4, NOL4L, NOM1, NOS1AP, NOTCH1, NOTCH4, NOXRED1, NPR1, NR2F2, NRDE2, NRG1, NRXN1, NRXN2, NT5DC3, NT5M, NTPCR, NUAK2, NUDT13, NUDT16, NUDT18, NUDT2, NUDT3, OCA2, OCIAD1, ODF2L, OGDH, OPN3, OPRL1, OR10AD1, OSBPL3, OSTF1, OTULIN, OXR1, P2RX4, P4HA2, PACSIN1, PAGE3, PAK5, PALS1, PAOX, PAQR4, PARP3, PARP8, PARVB, PATJ, PAXBP1, PBX4, PCBD1, PCDH7, PCDH9, PCDHA3, PCDHA4, PCDHA5, PCDHA6, PCDHAC1, PCDHB2, PCDHGB4, PCMTD1, PCNX2, PDE2A, PDE4D, PDE4DIP, PDE6G, PDE7B, PDGFA, PDHX, PDIA2, PDIA5, PDXK, PECR, PEG3, PERM1, PFKFB2, PFKFB4, PGM2L1, PHETA2, PHF7, PHKA1, PHYHIP, PIERCE2, PIK3CB, PIK3CD, PIPOX, PITPNM1, PIWIL4, PKNOX2, PLA2G4B, PLAGL1, PLAU, PLCL2, PLD5, PLEKHA2, PLK3, PLXDC1, PLXND1, PMEL, PML, PODXL, POFUT3, POLR1E, PPCDC, PPIP5K1, PPL, PPM1J, PPP1R3D, PPP1R3E, PPP2R2B, PPP2R3A, PPP3R2, PRAP1, PRDM11, PRIMA1, PRKAB2, PRKAG2, PRKCD, PRKCZ, PRKN, PROC, PROCR, PROS1, PRRT3, PRSS50, PRTG, PRXL2C, PTBP2, PTBP3, PTEN, PTER, PTGIR, PTGR2, PTGR3, PTGS1, PTH1R, PTK2B, PTP4A3, PTPN3, PTPRG, PTPRJ, PTPRU, QPCT, RAB11FIP1, RAB11FIP2, RAB11FIP4, RAB23, RAB30, RAB37, RAB3C, RAB3IP, RAB6A, RAC2, RAET1G, RAET1L, RALGPS1, RAMP2, RAP1GDS1, RAPGEF6, RAPH1, RASA2, RASAL2, RASD2, RASSF1, RASSF2, RASSF3, RASSF5, RASSF7, RBFA, RBM3, RCAN3, RD3, RDH5, REG3G, REG4, RFPL2, RFPL3, RGL3, RGMA, RGS11, RGS12, RGS9, RHCE, RHD, RHEBL1, RMND1, RNASE4, RND2, RNF141, RNF170, RNF175, RNF39, RNH1, ROM1, RPS27L, RPS6KA1, RPS6KA6, RPS6KL1, RSAD2, RSPH1, RTBDN, RTN1, RUNDC3A, RWDD1, S100A1, S100A4, S1PR5, SACK1H, SAMD8, SAYSD1, SCAI, SCARF1, SCN4B, SCNN1D, SCUBE1, SCUBE2, SDK2, SDR9C7, SELENBP1, SEMA3B, SEMA3F, SEMA3G, SEMA4A, SEMA4F, SEMA6D, SERPING1, SERTAD4, SESN1, SFT2D2, SFTPC, SFTPD, SGSM1, SH3BGR, SHANK3, SHC4, SHMT1, SIDT2, SIMC1, SKIL, SLA, SLC12A2, SLC12A6, SLC16A10, SLC22A4, SLC22A5, SLC22A7, SLC25A27, SLC25A28, SLC25A30, SLC25A37, SLC25A40, SLC27A5, SLC27A6, SLC28A2, SLC33A2, SLC35E4, SLC36A1, SLC44A5, SLC49A4, SLC4A11, SLC4A3, SLC6A6, SLC7A8, SLC8A1, SLC9A7, SLCO2A1, SLX9, SNAP91, SNCG, SNN, SNRNP35, SNTA1, SNX21, SNX30, SNX7, SOCS1, SOCS5, SOX11, SOX13, SOX7, SP140, SP5, SPAG9, SPATA18, SPATA33, SPATA6, SPEG, SPINT1, SPP1, SPPL2A, SPRYD3, SPRYD4, SPSB1, SPTLC2, SRD5A3, SSU72, ST3GAL6, ST6GALNAC2, STAP2, STARD9, STAT6, STEAP2, STEAP3, STEEP1, STIMATE, STPG1, STRADB, STRN, SULT4A1, SUN2, SUSD1, SUSD6, SYN2, SYNGR1, SYNGR2, SYNGR3, SYT16, SYT17, SYTL1, SYTL2, TAF1, TAF5, TAFA3, TAGLN3, TARS3, TASP1, TBC1D10B, TBC1D25, TBX4, TCAIM, TDP1, TDRD3, TDRP, TEKT2, TESMIN, TEX55, TFAM, TG, THRA, TIGD3, TIGD7, TINAGL1, TJP2, TLCD4, TLCD5, TLR3, TLR4, TLR5, TM2D2, TMBIM1, TMC6, TMCO6, TMEM101, TMEM107, TMEM119, TMEM121B, TMEM130, TMEM18, TMEM185A, TMEM187, TMEM204, TMEM205, TMEM234, TMEM254, TMEM255B, TMEM33, TMEM35A, TMEM54, TMEM59L, TMEM64, TMEM68, TMEM74B, TMEM86A, TMEM8B, TMEM91, TMIE, TMOD2, TNFSF12, TNNI3, TNNI3K, TNNT1, TNRC6C, TNXB, TP53I11, TPPP3, TRAK1, TRAK2, TRANK1, TRAPPC6A, TREML2, TREX1, TRIM35, TRIM36, TRIM4, TRIM52, TRIM55, TRIM67, TRIM68, TRIP6, TSBP1, TSC1, TSC22D3, TSEN54, TSNAXIP1, TSPAN13, TSPAN15, TSPAN2, TSPAN33, TSPAN5, TSPAN9, TSPOAP1, TTBK1, TTC21A, TTC21B, TTC39A, TTC39B, TTC9, TTLL9, TTPAL, TUBA1C, TUBGCP3, TXNDC15, TYRO3, TYSND1, UBA5, UBA6, UBASH3B, ULK2, UNC5CL, UPB1, USE1, USP2, USP25, USP46, USP48, USP53, VAMP4, VAMP5, VANGL1, VIPR2, VMO1, VSNL1, VTCN1, VWA1, VWA5A, WAS, WDR17, WDR19, WDR27, WDR33, WEE1, WNT3, WNT3A, WNT5B, WWP2, XPO4, YBEY, YPEL1, YPEL4, ZBTB25, ZBTB26, ZBTB4, ZBTB8A, ZC3H12C, ZCCHC12, ZDHHC14, ZDHHC18, ZDHHC23, ZFAND2B, ZFAND4, ZFHX3, ZFP3, ZFP41, ZHX2, ZIC4, ZNF124, ZNF16, ZNF185, ZNF197, ZNF223, ZNF30, ZNF33B, ZNF343, ZNF365, ZNF467, ZNF48, ZNF483, ZNF514, ZNF518A, ZNF543, ZNF547, ZNF565, ZNF623, ZNF699, ZNF708, ZNF709, ZNF71, ZNF74, ZNF830, ZSCAN2, ZSCAN23, ZSWIM5
